Paper: PMC11962477
Source: Rummagene, which extracts columns of genes from supplementary tables. Genes are given as human symbols even where the study used another organism, and not in the table's order.

Column: pnas.2416282122.sapp.pdf-634-RNAseq
Genes (13): CAT, FBN2, FLVCR2, GAA, GLS, GLYAT, GUCY2C, ITGA2B, MPG, QPCT, SERPINA1, TSHZ1, UGT8

Column: pnas.2416282122.sapp.pdf-634-Re-seq
Genes (14): AGA, AGT, ATM, CAT, FBN2, GAA, GGCT, GLYAT, MPG, QPCT, SERPINA1, SFXN1, TSHZ1, UGT8

Column: pnas.2416282122.sapp.pdf-636-CCC
Genes (12): AGT, CAT, CGA, FBN2, GAA, GLYAT, ITGA2B, MPG, PCYT1A, SERPINA1, TAT, UGT8
